Source: Rummagene, which extracts columns of genes from supplementary tables. Genes are given as human symbols even where the study used another organism, and not in the table's order.

Genes (20): TNC, LAMA3, AGRN, LAMB2, LTBP2, TNXB, FBLN5, FBLN2, LDLR, THBS2, LAMA5, CRELD2, LTBP4, HSPG2, F9, THBD, LAMC1, EFEMP1, NID1, NID2
Column: ol-22-04-12967.nxml--Gene_name
Caption: enriched in ‘EGF-like calcium-binding domain’, ‘EGF-like domain’ and ‘laminin EGF domain’ (Fig. 3B and **Table IV**)  Differentially expressed EGF domain-related proteins in LUAD tissues and matched-adjacent nontumor tissuesCRELD2LAMA3HSPG2LAMB2LAMC1LAMA5AGRNTNCTNXBFBLN5LTBP4LTBP2NID2EFEMP1FBLN2THBS2NID1THBDLDLRF9

Paper: PMC8358594
